Source: Rummagene, which extracts columns of genes from supplementary tables. Genes are given as human symbols even where the study used another organism, and not in the table's order.

Genes (6): DDTL, TMEM265, L1TD1, HLA-DRA, GABBR1, LRP2
Column: 40478_2024_1814_MOESM1_ESM.docx-6-SYMBOL

Paper: PMC11167863
